Source: Rummagene, which extracts columns of genes from supplementary tables. Genes are given as human symbols even where the study used another organism, and not in the table's order.

Genes (57): APC, AXIN1, AXIN2, CCNA2, CCND1, CDH1, CLDN1, CTNNB1, DKK1, DKK3, DKK4, DVL1, DVL2, DVL3, EDN1, FRAT1, FRAT2, FZD1, FZD3, FZD4, FZD5, FZD6, FZD7, FZD8, GJA1, GREM1, GSK3B, ID2, ISL1, JAG1, JUN, LEF1, LRP5, LRP6, MMP2, MMP7, MMP9, MYC, NANOG, PLAUR, PPARD, RHOU, RUNX2, SFTPC, SOX2, SOX9, STRA6, TCF7L1, TCF7L2, TIAM1, TWIST1, VEGFA, WNT10A, WNT3, WNT4, WNT7B, WNT9A
Column: pone.0014793.s001.doc-0-Gene_symbol
Caption: of healthy nonsmokers, 33 of 56 (60%) genes in the Wnt pathway were expressed (**Table S1**)  Expression of WNT Pathway Genes and Target Genes in Small Airway.(0.12 MB DOC)  Click here for additional data file

Paper: PMC3072378
